Paper: PMC6356001
Source: Rummagene, which extracts columns of genes from supplementary tables. Genes are given as human symbols even where the study used another organism, and not in the table's order.

Column: main.nxml--Enzyme
Caption: human UGTs 1A3, 1A10, 2A1, 2B7, and 2B17. Selected experimental conditions are collected in **Table 3**  Experimental conditions for measuring BPAF glucuronidation kineticsUGT1A3UGT1A10UGT2A1UGT2B7UGT2B17
Genes (5): UGT2A1 UGT2B17 UGT1A3 UGT2B7 UGT1A10
